Paper: PMC4878534
Gene lists read by software from the paper's tables and supplementary files (Rummagene). Names were converted to human gene symbols, whatever the organism studied; row order is not kept.

Column: mmr-13-06-5084.nxml--Gene
Caption: statistically significant gene expression was observed in all cases. The results are presented in **Table V**  Gene expression ratios in comparison with proteomic dataP-valueKPNA2CSE1LCLCA1FABP1SCN7ASLC26A3TCEA1HMGN1GPRC5APALM3
Genes (10): FABP1, GPRC5A, PALM3, SLC26A3, CLCA1, HMGN1, SCN7A, CSE1L, KPNA2, TCEA1
